Paper: PMC12306599
Source: Rummagene, which extracts columns of genes from supplementary tables. Genes are given as human symbols even where the study used another organism, and not in the table's order.

Column: ijmm-56-04-05593.nxml-Table_II-Target_protein
Genes (6): AKT1, GNAI2, HDAC2, PLS3, USP9X, VASP

Column: ijmm-56-04-05593.nxml-Table_IV-Target_protein
Genes (7): AGT, DNMT3B, GAPDH, LTBP1, MAPK3, RAB3GAP1, SIRT1
